Source: Rummagene, which extracts columns of genes from supplementary tables. Genes are given as human symbols even where the study used another organism, and not in the table's order.

Genes (322): ADA ADGRE1 AIM2 ANXA5 APOBEC3G AQP9 ARL4C ATF6B AURKB B3GAT1 BACH2 BAX BCL11B BCL2 BCL2A1 BCL6 BIN2 BIRC3 BLK BLNK BPI BTG1 BTLA C1QA C1QB CASP5 CBLB CCL3 CCL4 CCL5 CCND2 CCR1 CCR10 CCR2 CCR3 CCR4 CCR5 CCR7 CCR8 CCR9 CD14 CD160 CD163 CD1A CD1B CD1C CD2 CD200 CD209 CD22 CD24 CD244 CD247 CD27 CD274 CD28 CD300A CD33 CD36 CD37 CD38 CD3D CD3E CD3G CD4 CD40 CD44 CD48 CD5 CD52 CD6 CD63 CD69 CD7 CD70 CD72 CD74 CD79A CD79B CD80 CD86 CD8A CD8B CD9 CHI3L2 CLC CLEC10A CLEC4D CLEC4E CMKLR1 CMTM2 CNOT2 CR2 CST7 CTLA4 CTSD CTSW CX3CR1 CXCL1 CXCL16 CXCL2 CXCL5 CXCL8 CXCR1 CXCR2 CXCR3 CXCR4 CXCR5 CXCR6 DOCK8 DPP4 DUSP1 DUSP2 DUSP4 EBF1 EGR1 EGR3 ENTPD1 EOMES F13A1 F5 FAS FASLG FCER1A FCER1G FCER2 FCGR3A FCN1 FLT3 FOSB FOSL1 FOXO1 FOXP1 FOXP3 FTH1 FUT4 FYB1 FYN GAB2 GAPDH GIMAP2 GIMAP5 GNAI2 GNLY GZMA GZMB GZMH GZMK HAVCR2 HLA-A HLA-DMA HLA-DPA1 HLA-DQB1 HLA-DRA ICAM1 ICOS IER3 IFITM2 IFITM3 IFNG IFNGR1 IGBP1 IKZF1 IKZF2 IL12A IL12RB1 IL12RB2 IL15 IL15RA IL18 IL18R1 IL18RAP IL1B IL1R2 IL1RN IL23R IL2RA IL2RB IL32 IL3RA IL4R IL6 IL7R IRF4 IRF8 ITGA4 ITGAE ITGAM ITGAX ITGB2 JCHAIN JUN JUNB KCNE3 KDELR1 KIR2DL1 KIT KLRB1 KLRC1 KLRC3 KLRC4 KLRF1 KLRG1 KLRK1 LAG3 LAIR2 LAMP1 LAMP3 LAP3 LAT LAT2 LCK LEF1 LGALS1 LGALS3 LGALS9 LILRB4 LIPA LRRC32 LTA LTB LY86 LYN MCM2 MCM4 MGST1 MITF MME MS4A1 MYC MYO18A MZB1 NAMPT NCAM1 NCOR2 NCR3 NIBAN3 NINJ2 NKG7 NRP1 NT5E PASK PAX5 PCLAF PCNA PDIA4 PDIA6 PIK3AP1 PIK3IP1 POU2AF1 PRDM1 PRF1 PSEN1 PTGDR2 PTPRC PTTG2 QPCT RGS1 RIPOR2 RNASE2 RNASE6 RORA RORC RPN2 RUNX3 S100A10 S100A12 S100A9 SELL SELPLG SLC25A37 SLC7A7 SNCA STAT1 STAT3 STAT4 STAT5A STAT6 TBX21 TCF4 TCF7 TCL1A TGFB1 TGFB3 TGFBI THBD THBS1 TIGIT TLR2 TLR7 TLR8 TLR9 TMEM97 TNF TNFRSF13C TNFRSF17 TNFRSF25 TNFRSF4 TNFRSF8 TNFSF10 TNFSF13 TNFSF13B TNFSF14 TNFSF8 TRAT1 TREM1 TRIB2 TSPAN32 TXK TYMS VEGFA VMO1 VNN2 VPREB3 VPS28 VSIG4 VSIR XBP1 YBX3 ZAP70 ZBTB16 ZNF683
Column: 41590_2025_2172_MOESM3_ESM.xlsx-Supplementary_Table_6b-Supplementary_Table_6b_Differential_gene_expression_between_each_cluster_as_visualized_in_UMAP_in_Fig_6a

Paper: PMC12208868
